Source: Rummagene, which extracts columns of genes from supplementary tables. Genes are given as human symbols even where the study used another organism, and not in the table's order.

Genes (74): CGGBP1 STK35 IDH3G DLC1 ENPP1 ECE2 SLC25A46 DNAH11 NLRP2 POLR3B COPS8 HYCC1 MAP4K5 KALRN RPS20 EIF6 CLK1 HLA-C PLOD3 MTHFD1 BAZ2A FLAD1 SYNE3 ADAT3 HAUS7 ENOX2 SH3YL1 CHMP4B UTP4 SAMD4A ME1 FAM117A SIAE DAD1 PIGO STRIP1 ZC3HAV1L CAPN1 RABL3 TCTN1 BMP2 NTSR1 SPEN C19orf25 DUSP1 KMT2A NUP42 TMEM245 APBB2 RUSF1 LAMC1 DPH1 PIGX GABARAP PLEKHB2 FHIP2A RAB6A FANCI SHB HVCN1 BRIX1 WNK3 RPS21 CERS4 TMEM53 CTTN SLC29A1 IER5L VPS45 SLC48A1 CBX2 PLK2 MSRB1 LAP3
Column: 42003_2024_6230_MOESM5_ESM.pdf-60-ENSG00000108578; 42003_2024_6230_MOESM5_ESM.pdf-60-BLMH

Genes (72): TMEM17 GPATCH2L NUP54 PPP1R8 TCEAL4 PPP1R16A MARCHF3 RBAK TUBGCP2 ENPP4 ZBED11 VCL G6PD ATP13A1 RGS10 KIDINS220 TGOLN2 PDLIM3 ZNF14 DAXX TIPIN GBP2 MRPL36 TRIM66 NUDC SLC16A1 METTL3 FGFR1 DHRS7 DYNLT3 TNRC6B BNIP2 TYW2 DNMT1 OTUD6B GOPC RNF10 DDX42 MSRA CLIC2 TRA2B EDN1 TRMT61A APEX2 TNIP2 BCAP31 DNAJB2 ZNF343 SLC35E2B CPSF4 ORMDL1 PRDM11 ZNF839 FKBP14 P3H1 KIF20B AHR NDUFC1 TSC22D4 ERICH1 ZNF692 APOBEC3G ZNF518A GABPA YIPF3 NARF GNAZ LMNB2 COMMD2 PATZ1 RAB34 SNRPE
Column: 42003_2024_6230_MOESM5_ESM.pdf-61-ENSG00000177432; 42003_2024_6230_MOESM5_ESM.pdf-61-NAP1L5

Genes (73): ZNF436 ZNF609 QTMAN ZNF654 RANBP2 MOSPD1 ZNG1E THADA RETSAT TMEM150C ZNF239 ZNF765 TP53BP2 MBNL2 TMEM39A TMED9 CHCHD3 ROCK1 CNBP KIF20A PPP1R9B TCEA3 SPARC MAP2K6 ADAMTS3 METTL2B EEF2K DIP2C RPL27A SOX12 RPS27L FHL1 EFNA1 PLD3 ACSL4 SETD9 PARP9 THNSL1 AGGF1 ORC6 WDR89 PCSK1 RANBP1 INTS8 PKP2 BCR XYLB PAK1IP1 RNF135 SERBP1 GID8 ZNF174 RBM41 RDX OCIAD1 RCCD1 NDUFB5 TEK SFXN1 KDM5B FBXO31 S100PBP TIGD1 CCDC97 ADAMTSL1 PFDN1 TUBA1B COA6 CAAP1 FAM13A PWWP3A TBC1D32 MXI1
Column: 42003_2024_6230_MOESM5_ESM.pdf-62-ENSG00000069974

Genes (73): PLD3 CHCHD3 MBNL2 COA6 ZNF765 ZNG1E QTMAN TMEM39A METTL2B BCR PAK1IP1 PCSK1 PFDN1 FHL1 AGGF1 ZNF436 ORC6 PRRC2B TBC1D32 RPL27A CNBP KDM5B INTS8 RBM41 RPS27L ADAMTSL1 CCDC97 SPARC GID8 ACSL4 ZNF239 MXI1 PARP9 RDX WDR89 RANBP2 RCCD1 SETD9 SERBP1 SFXN1 TIGD1 PPP1R9B TUBA1B ROCK1 EFNA1 NDUFB5 S100PBP ADAMTS3 TP53BP2 OCIAD1 ZNF609 ZNF654 SOX12 THNSL1 CAAP1 RNF135 TMEM150C TCEA3 TEK FBXO31 MOSPD1 PKP2 FAM13A EEF2K TMED9 XYLB RETSAT KIF20A RANBP1 ZNF174 MAP2K6 THADA DIP2C
Column: 42003_2024_6230_MOESM5_ESM.pdf-62-RAB27A

Genes (69): FUBP1 THAP5 MCUB SHKBP1 KAZN N4BP1 MTHFS DCAF12L1 C9orf72 GPANK1 DUSP23 UPF3A ZNF420 PARP10 PRC1 H3C1 U2AF1 COX5B GNL1 PXDC1 PDCD6IP DAP ZEB1 NAA50 GLRX2 SLBP MRPL10 GID4 MBP ZGRF1 POGLUT2 SSX2IP FAM220A LRRC47 RAI1 UBL7 GPX1 VPS54 HECW2 CROCC SPRYD7 IRF2BPL DMC1 FOXC1 TCF7L1 ULK4 ST6GAL1 ARHGAP5 CAP1 CLSPN RANBP9 FRMD4B ZSCAN21 ARCN1 NT5C2 EVI5L ZNF81 NCKAP1 WBP2 YIF1B LAPTM4B SSR3 PGAP1 NFKBIA LINS1 VCPIP1 PPFIBP2 XRCC4 GPR4
Column: 42003_2024_6230_MOESM5_ESM.pdf-63-ENSG00000258297; 42003_2024_6230_MOESM5_ESM.pdf-63-RP11-658F2_8

Genes (69): CPD PAQR7 KCTD21 PTK7 EFCAB11 ENY2 ITGA5 GCFC2 WDR3 DCAF13 PJA2 NSDHL NUDT14 CDKL5 ZBTB43 RTL8B CIB2 ZNF71 DHX29 GTF3C2 GLRX ZNF606 GAL3ST4 QSOX1 OSMR IGSF8 XRN1 CCNF NUP107 GIMAP4 ANKRD36B ZDHHC21 PIK3R4 DNAJC17 LEO1 MTERF3 CCT2 NDUFAF1 USP6NL HEMK1 MED13 PRIM2 BUD13 LMO2 SAMHD1 NUBP2 DUS4L BAG6 ADAM10 AFAP1 MRPS18C TMEM131L RASSF4 ABI2 ZBTB42 NFE2L2 HLA-G SETD7 WBP1 TAF12 WIPF2 CTH SFT2D3 KCNC4 ACYP1 ICE1 RPL23 PLEKHO2 NUMA1
Column: 42003_2024_6230_MOESM5_ESM.pdf-64-ENSG00000053747; 42003_2024_6230_MOESM5_ESM.pdf-64-LAMA3

Genes (67): DNAJA3 ITPR2 CDC34 PRKAG1 TFE3 FBXO28 DBF4 FAT1 TET2 ZNF469 MAP7D3 GUF1 SPRY3 HPS6 NF1 MAU2 HSD17B14 DPY30 RBM3 PRDX3 ABHD14B CHMP2B CDIN1 ARID4A MEAK7 ARHGEF37 MRPS23 ADIPOR2 ACER3 ING5 HEATR1 UCHL5 SUSD1 CEP89 TRNT1 GPS1 PTPN9 CTNNAL1 FAM20C LSG1 MEST ST8SIA4 TNFAIP1 TGIF2 HIPK1 CORO7 SIPA1L2 RSBN1L WNK1 ANKRD55 ARID5B MFAP1 PYGL CCDC85B SNRNP27 LLGL1 CDKL1 RPS6KB2 NAPRT TMEM184B ZNF235 SEL1L ATP6V1C1 ZNF711 ARHGEF10 HPS4 TNKS
Column: 42003_2024_6230_MOESM5_ESM.pdf-65-ENSG00000103932

Genes (68): PYGL ADIPOR2 ZNF711 SNRNP27 HIPK1 MAU2 TRNT1 MFAP1 CDKL1 HEATR1 ARHGEF10 HPS6 CDIN1 ARID5B ITPR2 PMS2 WNK1 MAP7D3 DPY30 LLGL1 HPS4 SEL1L ACER3 ABHD14B MEST CTNNAL1 ZNF235 RBM3 ARID4A GUF1 TMEM184B CCDC85B DNAJA3 FBXO28 ST8SIA4 TET2 TGIF2 NAPRT TNFAIP1 SUSD1 ING5 MEAK7 PRDX3 CHMP2B PTPN9 SIPA1L2 LSG1 TFE3 ANKRD55 NF1 FAM20C DBF4 CORO7 TNKS HSD17B14 ATP6V1C1 FAT1 RPS6KB2 CDC34 RSBN1L ZNF469 SPRY3 ARHGEF37 PRKAG1 UCHL5 GPS1 CEP89 MRPS23
Column: 42003_2024_6230_MOESM5_ESM.pdf-65-RPAP1

Genes (71): ZNF461 TMEM168 PSMD8 SSNA1 DMAC2L RPL27 DDX10 SYNGR2 NECTIN2 SLC38A12 SAAL1 SLFN12 MTSS2 CRACD TIMM21 NUP93 IDI1 METTL15 DEDD GCLC ZNHIT3 SH3KBP1 RMDN2 SAMD1 APIP TFDP2 CA5B METTL21A ZKSCAN3 SKIC8 MCCC1 PDCD7 ZBTB7A SMARCD1 TBC1D30 TUBGCP5 BUB1B B3GNT2 CHMP7 CLNS1A FLYWCH2 ASPH EEF1D GPATCH1 NSMF DIAPH1 TVP23C NUSAP1 GNL3 ORC5 ZFP41 SIRPB2 SLC35F5 QARS1 PSKH1 P4HA3 ACD SAP30 SDC3 MDH2 FOXJ2 CALML4 RRAGB FOXO4 PHF3 CCDC171 ULK1 DPP3 TM7SF2 NAXD MRPL21
Column: 42003_2024_6230_MOESM5_ESM.pdf-66-ENSG00000095209

Genes (69): ORC5 SAAL1 SKIC8 SYNGR2 MTSS2 RMDN2 MCCC1 P4HA3 SMARCD1 RPL27 SIRPB2 CLNS1A CALML4 PDCD7 ASPH SAMD1 SDC3 SLFN12 PSMD8 EEF1D PHF3 ZKSCAN3 TMEM168 CCDC171 NAXD ZBTB7A SLC38A12 GCLC DEDD PSKH1 DIAPH1 ZNF461 GNL3 CHMP7 METTL21A GPATCH1 BUB1B DMAC2L SLC35F5 ACD IDI1 ZFP41 FLYWCH2 TFDP2 SAP30 FOXJ2 ZNHIT3 DPP3 METTL15 APIP MRPL21 SH3KBP1 TUBGCP5 RRAGB B3GNT2 TM7SF2 NUSAP1 DDX10 NECTIN2 MDH2 TIMM21 CRACD TBC1D30 FOXO4 CA5B NUP93 ULK1 SSNA1 NSMF
Column: 42003_2024_6230_MOESM5_ESM.pdf-66-TMEM38B

Genes (75): KIF2A WHR1 FLT4 CHRAC1 PPIE ATXN7L2 TIPARP RDH11 WDR90 DCTN5 LRATD2 MAPK8IP3 POLR3GL TXNRD1 ANGEL2 TRIP13 VPS4A COL6A1 NXN TIMCC HSPA9 SLC3A2 RPS28 RANBP6 SCML2 ZNF177 MAD1L1 BIRC6 TMEM167B RPS29 SOCS7 NFYB ZNF493 FYN HARBI1 ZBTB9 PCSK5 DENND3 KLHL9 ARMC7 ZDBF2 PHF23 KANSL2 KAT2B ENAH GDAP2 ITGBL1 MCTP2 RPL41 LNPK GRWD1 CTNNBIP1 ANAPC7 NUP205 GSE1 UHRF2 DNAJC24 BRWD1 GPRIN3 WWC2 ACADSB ARFGEF1 DYNC1I1 CCDC150 PTPRB RPP25 SENP6 MTOR PRUNE1 CCNT2 LDB1 SLC35E3 MSRB3 RHOA PSMG4
Column: 42003_2024_6230_MOESM5_ESM.pdf-67-ENSG00000110921; 42003_2024_6230_MOESM5_ESM.pdf-67-MVK

Genes (75): ZNF852 TOGARAM1 WDR74 TTC39B INPP1 CCNL2 NTAQ1 GALNT7 LUC7L3 PRSS23 CBL A4GALT R3HCC1L SCARA3 KANK2 IER2 VPS35 TMEM185B ZFYVE19 IPO13 DNAJB6 CEP43 PRPF31 ACOT8 TMEM154 HDAC7 PUF60 ALDH18A1 HSP90AA1 TBC1D24 SGSM3 IFITM3 NPRL3 RCAN3 CDC26 RITA1 CLCF1 MED7 CCDC86 SLC37A2 ALG12 MYCL TNPO2 TARS2 MITD1 LARS1 BBS1 VTI1A COMMD9 SCARB2 LCAT MRPS35 CASC3 EZH1 RPAP3 AREL1 PALMD GALNT11 RANGRF TMBIM6 TTC23 MTBP CHLSN AAMDC FAF2 SENP7 NSMAF HIVEP3 VPS13D FBXL12 LTB4R2 ZYG11A RIN3 SCRN3 ZFP62
Column: 42003_2024_6230_MOESM5_ESM.pdf-68-ENSG00000196741

Genes (76): TMEM185B CBL CEP43 LARS1 IFITM3 R3HCC1L MTBP RCAN3 ZNF852 TARS2 RITA1 BBS1 CLCF1 TOGARAM1 PRSS23 SENP7 MRPS35 DNAJB6 MYCL AAMDC TMEM154 ALDH18A1 KANK2 MED7 HDAC7 ALG12 ZYG11A SLC37A2 PUF60 TTC39B IPO13 A4GALT TTC23 TMBIM6 PALMD LUC7L3 CCNL2 AREL1 LCAT IER2 ZFP62 VPS35 MITD1 TBC1D24 GALNT11 GALNT7 ZFYVE19 LTB4R2 SCARA3 SCARB2 HIVEP3 NPRL3 FBXL12 ACOT8 NSMAF COMMD9 INPP1 RPAP3 PRPF31 NTAQ1 SGSM3 VTI1A VPS13D HSP90AA1 WDR74 RANGRF SCRN3 RIN3 CCDC86 CASC3 EZH1 CDC26 TNPO2 FAF2 CHLSN SOD2
Column: 42003_2024_6230_MOESM5_ESM.pdf-68-CXorf24

Genes (73): SLC2A6 ZNF76 MINDY3 RASA1 ANXA6 MFSD6 IHO1 CCAR2 TAF13 NHSL1 ZHX3 NACC1 AHNAK ATP5F1E PMM1 PCYOX1 RHOB FHL2 NSMCE3 TPRN VPS18 LAMB2 FASTKD5 XPO6 ITM2A ANXA5 SLC25A39 PRPF6 MATR3 FLRT2 PER3 ABCC1 TYRO3 C9orf85 BAZ2B MVP SLC25A12 GMPR PRDM10 MED27 FLI1 STING1 FOXP4 MPRIP NAGS CEP350 E2F5 SACS GNAI3 NUDT7 GNS RBM38 QTRT2 PGM3 PRR5 MPP7 USP54 TOMM40L CD2AP POMGNT1 PC CREB3L4 ATP5MC2 ZNF787 RDH13 CEP85L MOSPD3 ZNF532 MOSMO AP1S2 TEPSIN CTR9 ENKD1
Column: 42003_2024_6230_MOESM5_ESM.pdf-69-ENSG00000115977; 42003_2024_6230_MOESM5_ESM.pdf-69-AAK1

Genes (74): CEP131 TBC1D8B RFX7 ADAMTS4 HDAC8 ETFRF1 NUDT17 CSRNP2 GZF1 EIF4A2 DDX3X HSD17B2 ZNF276 FASTKD1 ITGB3BP DEXI ZNF776 BBS10 LRCH1 KATNB1 L3MBTL3 TBC1D8 CMBL POLDIP3 HOXB3 CNDP2 BLM POMT2 RNGTT ERCC6L CWC25 MAN2B2 GTPBP4 NT5DC2 HINT3 PCDH9 TJP1 PABPC1 RRAGC NCOA5 ZKSCAN5 RBMS2 RBBP5 SCAMP1 HSD17B7 ZFAND6 RPN2 THAP9 HAUS8 SUV39H1 TATDN2 ATG7 ANGEL1 HMMR ALG8 UXS1 NFU1 COMMD1 ZNF43 ZNF397 FAM167B MAFG SLC60A2 RPF2 ARHGDIB COX15 ADAM15 NTM ZFPM2 ATRIP RPL4 POLR3H RPL10A GDPD1
Column: 42003_2024_6230_MOESM5_ESM.pdf-70-ENSG00000131848

Genes (73): ARHGDIB RPN2 ZKSCAN5 SLC60A2 ZNF776 ATG7 ERCC6L COX15 RPL10A UXS1 RRAGC RFX7 HINT3 ZNF397 ADAMTS4 ITGB3BP ETFRF1 POLR3H POLDIP3 RPF2 CWC25 KATNB1 HDAC8 CNDP2 PCDH9 HSD17B2 ZNF43 SUV39H1 NT5DC2 TBC1D8 TBC1D8B HSD17B7 NTM TATDN2 COMMD1 ZFPM2 ATRIP ALG8 LRCH1 MAFG HAUS8 HOXB3 RPL4 MAN2B2 CMBL GTPBP4 GZF1 PABPC1 ZNF276 HMMR THAP9 EIF4A2 NUDT17 NCOA5 CSRNP2 FAM167B BBS10 SCAMP1 BLM DDX3X NFU1 DEXI FASTKD1 TJP1 RNGTT ADAM15 ANGEL1 ZFAND6 GDPD1 RBBP5 L3MBTL3 RBMS2 POMT2
Column: 42003_2024_6230_MOESM5_ESM.pdf-70-ZSCAN5A

Genes (71): BOD1L1 MTRES1 SECISBP2L TMED7 PRSS3 PAXX IWS1 SLC25A37 TBCB CEP95 RPS9 VILL FHIP2B IGFBP2 ATRN PELO PPP1R14B FDFT1 GRIPAP1 IP6K2 ARHGEF26 GNAQ CHD7 HOOK2 WASF1 PRKAR2A RNF145 GEMIN5 LIMS2 STK3 ZNF485 RBBP8 AASS XPA TRRAP EXOC3L1 ZNF704 SCAMP4 BRMS1L RAB9A SETD2 MED24 KDSR WDR44 MPHOSPH6 SLC20A1 LTBP4 EMILIN2 ECD MOB1A ZNF462 ASB1 VPS11 NAGPA WDR5B ATP8B2 KMT2B RAP1B PNMA2 ZNF428 ATXN2 FUT4 RRP9 RASA2 BAK1 BNIP1 ACAD8 EPC1 ANKRD37 CLTC MARS1
Column: 42003_2024_6230_MOESM5_ESM.pdf-71-ENSG00000145819

Genes (72): WDR5B PELO BNIP1 SLC25A37 FDFT1 MOB1A SCAMP4 MED24 VPS11 EMILIN2 CHD7 WASF1 ZNF485 ATP8B2 SETD2 STK3 HOOK2 RASA2 ZNF428 ACAD8 ASB3 FUT4 RRP9 PRSS3 VILL PPP1R14B IWS1 ANKRD37 FHIP2B PNMA2 ZNF462 SLC20A1 MPHOSPH6 KMT2B LTBP4 RAP1B MTRES1 RAB9A EXOC3L1 CEP95 PAXX ATXN2 GEMIN5 BOD1L1 IP6K2 TMED7 BAK1 ATRN GRIPAP1 CLTC PRKAR2A PGGT1B LIMS2 RBBP8 TRRAP ECD SECISBP2L TBCB BRMS1L AASS GNAQ XPA RPS9 KDSR ASB1 NAGPA ARHGEF26 ZNF704 WDR44 RNF145 EPC1 IGFBP2
Column: 42003_2024_6230_MOESM5_ESM.pdf-71-ARHGAP26

Genes (74): KYAT3 STK40 HELB VOPP1 CCSAP TFPI ZNF91 CENPX LDAF1 KIF18A GPR143 RPL24 THRAP3 ZNF500 CAPRIN2 ANAPC1 TMEM109 CACUL1 CFL1 PHETA2 PGBD1 ARHGAP35 CARD6 ZFP30 ALCAM ITPRIP PNPLA6 SHLD2 CRKL SAMD9L SPPL3 PLCG1 DENND11 INVS RACGAP1 CA11 TSC1 LYRM7 INO80B NR1H2 ANKRD13C NUDCD3 ZBED4 GSTM2 XPO5 H2BC12 VPS35L VMAC SPAG7 ARL6IP5 SCARF1 ZNF440 KCTD17 MATCAP2 PHF1 CREM ZNF845 RBM5 GLIS2 TXLNA BBIP1 WDR25 STARD9 KLF12 ZSWIM8 MAGEF1 RHEBL1 DENND1B EIF4G2 STMN1 ETNK1 LCORL C1orf115 ZNF33B
Column: 42003_2024_6230_MOESM5_ESM.pdf-72-ENSG00000105185

Genes (74): RHEBL1 ZBED4 PHETA2 MATCAP2 CRKL VPS35L LYRM7 RACGAP1 H2BC12 ARHGAP35 VOPP1 INVS ITPRIP ZNF845 EIF4G2 ANKRD13C TXLNA LDAF1 RBM5 HELB KLF12 PNPLA6 MAGEF1 BBIP1 VMAC CAPRIN2 INO80B PGBD1 SPPL3 PLCG1 STMN1 ZSWIM8 KYAT3 ETNK1 STK40 CREM SPAG7 CFL1 DENND1B GSTM2 SHLD2 STARD9 ANAPC1 KIF18A DENND11 ZNF500 NUDCD3 THRAP3 NR1H2 ALCAM ZNF33B LCORL CA11 GPR143 TMEM109 GLIS2 CCSAP ZNF440 WDR25 TFPI SAMD9L C1orf115 RPL24 KCTD17 XPO5 SCARF1 CARD6 TSC1 FAM234A ZNF91 ARL6IP5 ZFP30 CACUL1 PHF1
Column: 42003_2024_6230_MOESM5_ESM.pdf-72-PDCD5

Genes (72): ZMYND11 TAF1 PIP4P2 BCKDHB MLYCD CBARP PLLP GOLGA8A ZNF449 PIBF1 ALG3 CLCN6 SPIN4 IRF6 USP1 RRP7A BYSL PRPS1 MDN1 LRRCC1 DBN1 ASH2L ITGB1BP1 PRCC AP2A1 BEX3 DCAF1 SPOPL ANP32A ALX1 RELT TMUB1 RAB23 GULP1 PRKAB2 NDUFA9 PTCD3 CCHCR1 DYNC2I2 ZNF615 DCTN2 C2CD5 CDR2 SPIRE1 EXOC3 EML4 CTNS NISCH SMG1 LONRF1 RAB4A PDE4D ZNF160 STAG3 USP39 RAB15 DMAC1 ZFAND2A FIZ1 KHSRP ATG4B SRGAP2C TMEM94 SLC38A7 ZNF557 ATP6V0A2 TNFSF4 IL13RA1 RPL21 PDLIM5 SPSB3 KXD1
Column: 42003_2024_6230_MOESM5_ESM.pdf-73-ENSG00000101544; 42003_2024_6230_MOESM5_ESM.pdf-73-ADNP2

Genes (73): ARHGEF12 DPF2 SRGAP1 AK2 TCAF2 GPALPP1 TRIM21 CCDC43 ACTR3B DPM2 CMIP CC2D1A GMPS CSDE1 ZNF292 SHC2 CEP20 RNF34 PPM1D STARD8 PCCA ZNF746 SYMPK DNAI4 WASL RPIA MTHFD2L PRKAG2 ERRFI1 KLF5 ARF6 MCOLN1 ZFYVE21 PELI1 SF3B1 PLEKHG4 MICALL2 FHIP1B AUP1 HECTD3 LASP1 TLE2 COX18 MRPL39 CLIP1 DAGLB KCNK6 PILRB NXF1 CYB5B MNAT1 CLDN12 ERCC2 RHOT2 RPL36A ASXL2 PEX26 PKD1 TRAK2 RPS23 WDR43 ZNF660 REST SAXO6 SOBP ULBP3 BORA FBXO11 SRPK2 OGFOD1 VEGFC SHISA5 UFD1
Column: 42003_2024_6230_MOESM5_ESM.pdf-74-ENSG00000112110; 42003_2024_6230_MOESM5_ESM.pdf-74-MRPL18

Genes (74): COX7C SLC30A6 PER1 GSTM3 DDIAS INKA1 GOLGB1 LAMTOR3 IFT88 WWP2 URM1 FBLN5 RIMS2 CCDC91 LMAN2 ANXA1 TTC9C TMEM41B FUCA1 AGO3 SACM1L SURF6 G3BP1 ARMC9 CNPPD1 UGDH ACBD5 STX16 MBTPS1 OSBPL2 HBP1 RRP15 PAIP1 TCF12 TACC3 CDC42EP1 TSLIG2 DCPS SNX17 LRRC57 MAP3K20 POLR2H TAPBP ZBTB22 HDAC5 ALG14 ENDOG TSR3 PML KATNIP ZC2HC1C METTL5 STRIP2 DMTF1 DTX2 VPS26A UNC45A BASP1 DPH6 PRDX6 FDX2 COL27A1 CLPB APOBEC3C FBRSL1 RPS4X TEAD2 ZBTB26 EEA1 PLXND1 BLTP1 SOCS4 ARHGEF10L MACO1
Column: 42003_2024_6230_MOESM5_ESM.pdf-75-ENSG00000111252; 42003_2024_6230_MOESM5_ESM.pdf-75-SH2B3

Genes (72): MON1A GDAP1 SLIT2 SRI MED12 POLR2J STEEP1 KTN1 CTDP1 AKIP1 SPRY1 TYSND1 ARL14EP RPP30 RPS24 PTPRS RPL39L JMJD4 ZNF780A DNAJC15 CANX LRPAP1 AGBL3 RPL36 ZNF791 SLCO4A1 RBM42 MRPL38 SLC1A5 CHD6 ABHD5 PSMD9 NCK1 SLC49A4 UAP1L1 RAB33B CDK19 TBCA GNB2 TULP4 CSTF2 OS9 MINDY2 FAM50B HNRNPUL1 POLR2K KIF13B PTBP1 PIK3CA INSYN2B PSME3IP1 PAK2 POLR3C COMMD3 RPL26L1 PLXNB1 RTCB DDX39B CARS1 ZNF543 RPAP2 KIF5B MKS1 RMND5B PTPN4 WASHC5 RAPGEF3 CHCHD10 NID1 SETX SPRY4 RPL30
Column: 42003_2024_6230_MOESM5_ESM.pdf-76-ENSG00000097046

Genes (73): CHCHD10 SRI PTPRS SLC1A5 KIF13B OS9 NCK1 ZNF543 MED12 SPRY4 CDK19 AKIP1 ABHD5 RMND5B CTDP1 RBM42 POLR3C GNB2 JMJD4 MRPL38 PAK2 POLR2K AGBL3 TBCA HNRNPUL1 MINDY2 DDX39B UAP1L1 STEEP1 MKS1 SPRY1 RPL39L RTCB ZNF780A PTBP1 RPL30 PSMD9 CARS1 INSYN2B PTPN4 RPP30 MON1A RAB33B SLC49A4 CHD6 DNAJC15 CSTF2 PSME3IP1 POLR2J KTN1 CANX FAM50B SETX ZNF791 KIF5B RPL36 RPS24 ARL14EP RPAP2 COMMD3 RPL26L1 PLXNB1 SLCO4A1 SLIT2 WASHC5 POLR2J3 LRPAP1 NID1 TYSND1 RAPGEF3 GDAP1 PIK3CA TULP4
Column: 42003_2024_6230_MOESM5_ESM.pdf-76-CDC7

Genes (71): ZNF875 LRRFIP2 SGO1 ZNF273 NFKBIB APMAP MARCKSL1 NME1 CLP1 JRK ANAPC5 GOT2 YBX3 SLC16A3 SRD5A1 YEATS4 OTUD3 CHST2 GPN1 FHOD1 C21orf58 SRSF9 YTHDC1 TENT4A AFG2A TOR4A ZNF224 ASTN2 ELL GNPAT CDKN3 LDLRAP1 LHFPL2 PYGO1 USP12 MITF SLC12A2 TMX2 HIF1A MTRF1 ACBD3 TOP6BL ZFYVE28 MTMR11 TRIT1 SRRM1 DHODH ANKMY2 YRDC RPS5 SPRY2 JMJD8 ZNF25 SRXN1 ZNF366 MARK3 APOOL PAM ZNF653 SLC25A28 RIOK2 SUN2 SLC27A1 RNF6 ZNF623 RBM6 UBQLN2 TENT4B EDF1 PTPN18 GIMAP2
Column: 42003_2024_6230_MOESM5_ESM.pdf-77-ENSG00000197044; 42003_2024_6230_MOESM5_ESM.pdf-77-ZNF441

Genes (71): NEDD4L CPT1A THSD1 UNKL ZNF626 HMGXB3 TUBA1C PIM1 LMAN1 AFAP1L1 INF2 CAD DHH MARK4 B3GAT3 BRAT1 ALDH6A1 DOK4 SAMD5 DLG1 NRSN2 SNX1 TRIM62 AP1B1 XPNPEP3 EHMT1 TFAP4 GALNT10 ARSG TNFAIP3 NUP50 CKLF TSPAN3 EYA3 SRPRB SDAD1 DCLK2 SNX18 PRRC2C RBMXL1 CAMKK1 FAM193B SIKE1 MZF1 EPM2AIP1 NHLRC1 ZNF10 DIP2B ZNF736 MORC3 DYNC1LI2 RBCK1 ZNF562 SHQ1 TRMT112 PYCR2 ALKBH4 ELP3 SCMH1 ZNF641 EMP1 KLHL12 TFDP1 SREBF1 RAPGEFL1 EXT1 FUS RAB11FIP3 ZNF304 TSN WIPF1
Column: 42003_2024_6230_MOESM5_ESM.pdf-78-ENSG00000101745

Genes (73): DIP2B SAMD5 TNFAIP3 AFAP1L1 KLHL12 DHH PRRC2C NUP50 HMGXB3 ELP3 SIKE1 ALDH6A1 TBCE SHQ1 CPT1A GALNT10 XPNPEP3 TFAP4 EMP1 FAM193B CAMKK1 RBCK1 TRMT112 UNKL SCO2 TUBA1C B3GAT3 EXT1 BRAT1 ZNF641 SNX1 ZNF304 TFDP1 ZNF562 NEDD4L EPM2AIP1 RBMXL1 DOK4 THSD1 DCLK2 SDAD1 LMAN1 NHLRC1 AP1B1 MARK4 INF2 MORC3 ZNF736 PYCR2 DYNC1LI2 CKLF DLG1 SRPRB SREBF1 ZNF10 MZF1 TSN EHMT1 CAD WIPF1 TSPAN3 EYA3 TRIM62 SCMH1 ALKBH4 ARSG RAB11FIP3 ZNF626 PIM1 FUS SNX18 RAPGEFL1 NRSN2
Column: 42003_2024_6230_MOESM5_ESM.pdf-78-ANKRD12

Genes (69): FOXP1 DHRS1 NFKB1 PLEKHM3 KIAA1191 CCNE1 LDLRAD4 BHMT2 MOBP ZNF594 NEK2 MTLN CRLS1 VMP1 TADA1 PLBD2 STK38 PIR KCTD15 PPP6R2 GLRX3 AKAP8L ACIN1 AP5Z1 NAP1L1 MEGF8 P4HA2 ZNF837 MLF2 BRAF BRD2 KRI1 UNC13D ATG16L1 FKBP9 HMGXB4 ZNF682 MICA C14orf93 STYXL1 FOXM1 QKI ZNF773 TMED2 SLC43A3 TBC1D13 SYVN1 PABPC4 HUWE1 ATG14 STXBP5 MRPS31 NRBP2 TYMS NFE2L1 USP5 TIMM10 NDC80 ZNF354B RHOT1 TTLL1 GPHN AKAP7 LPGAT1 FBN2 PRKCSH TLE3 CLSTN1 TBX1
Column: 42003_2024_6230_MOESM5_ESM.pdf-79-ENSG00000105245; 42003_2024_6230_MOESM5_ESM.pdf-79-NUMBL

Genes (72): ZFP69 HSPA5 HNRNPH3 SNRK SERGEF HOXD3 PSMA1 PEPD AKAP9 PHTF2 ZNF567 ALKBH7 NAA15 SLC35F2 SLC9A8 PIKFYVE PSME3 PRPF38B AGTPBP1 USP46 MOB4 CREBZF KIF1C SMTN SIRT5 GNL3L NECTIN1 PLCL1 SALL2 RPL34 ARL6 ARMCX4 ZNF793 TRIM14 PPP2R2D APLF AVL9 NET1 GIMAP6 PSMA3 MAP2K5 ZFP3 NIFK TIGD6 MPV17 CLCN3 ZNF737 MOCOS ZNF490 YWHAG ZNF551 SLK SEC61G PFDN2 SUPT5H UQCC4 PCNX1 TAF11 HNRNPDL RHOBTB3 URB1 SLC2A3 SELENOT FBH1 AK3 RPS17 NFKBIL1 SASS6 ANG CCP110 SCAND1 MICALL1
Column: 42003_2024_6230_MOESM5_ESM.pdf-80-ENSG00000101407; 42003_2024_6230_MOESM5_ESM.pdf-80-TTI1

Genes (74): NDUFA5 SPATA6 SESN3 ZNF740 SULT1B1 SMURF2 POLR2B VANGL1 MAP2K4 EFEMP1 IFI27L1 SRGAP2B KRIT1 HIGD1A HSD17B11 CRIP2 SPATA7 TRIM27 BCL2L13 DCUN1D3 RBM33 SEC61A2 LRRC41 RRP8 ORMDL2 PRKCA GGA1 DNMT3A CGRRF1 ACTN1 NUMB GFOD1 TBL2 PURA A2M ADK USP33 FGGY NDUFA11 CERS6 MORN4 SHF TOP1MT SS18L1 KRABD4 IDH1 TOMM7 RBM17 ABTB1 EEF1B2 POR LRP4 CCDC80 STAT3 ABL1 PLEKHH3 FAM221A RMND1 FASTKD3 ZBTB45 ZNF93 NT5M MND1 SELENOS PRMT3 UQCRC2 ZNF3 TMEM201 RNF113A MEIS2 OSGEPL1 P4HTM LYSMD4 FH
Column: 42003_2024_6230_MOESM5_ESM.pdf-81-ENSG00000166444

Genes (75): GGA1 SEC61A2 MAP2K4 SMURF2 ZBTB45 POR DNMT3A P4HTM SPATA7 A2M LYSMD4 CERS6 NT5M FAM221A ADK UQCRC2 SHF BCL2L13 FGGY ZNF740 EEF1B2 NUMB ZNF93 RNF113A KRIT1 ABTB1 TOP1MT PLEKHH3 HSD17B11 IFI27L1 USP33 RMND1 POLR2B LRP4 SPATA6 RBM17 MORN4 HIGD1A NDUFA11 SESN3 RRP8 SRGAP2B EFEMP1 STAT3 PDK3 PURA CGRRF1 MEIS2 TMEM201 IDH1 OSGEPL1 TRIM27 RBM33 TOMM7 CCDC80 VANGL1 DCUN1D3 GFOD1 SULT1B1 NDUFA5 KRABD4 ORMDL2 FASTKD3 SELENOS FH PRKCA ACTN1 CRIP2 ZNF3 MND1 LRRC41 ABL1 SS18L1 PRMT3 TBL2
Column: 42003_2024_6230_MOESM5_ESM.pdf-81-ST5

Genes (68): RIBC2 BAHCC1 TOX4 WDTC1 PTOV1 CMTM4 ACOT13 KRABD3 GLRB ZNF350 FYCO1 SRSF2 RAB8A ALG2 SPATA2L NFATC1 OAZ3 ZNF701 HMGN1 COPS7A HELZ SPAG16 VIPAS39 QRSL1 ACTR1A ACAP2 RGS7BP AFDN PNMA1 FOSL1 LTBR RPL13 ZFP36L1 PTPN1 ARF1 MRPL48 GATAD1 SCG5 TRIM11 RALGAPB RIOX2 APC EID2B PABPN1 ZNF337 PPP2R5C STAP2 CSNK1G1 ARHGEF6 MED17 AGAP3 MTMR10 TFRC AP4B1 SLC1A4 ICAM3 PRR3 SEMA4D PSMB4 SHISA3 COPS3 ETV5 VGLL4 ZNF696 FMC1-LUC7L2 COX8A KIF23 D2HGDH
Column: 42003_2024_6230_MOESM5_ESM.pdf-82-ENSG00000197283

Genes (69): SPAG16 TOX4 LUC7L2 RGS7BP HELZ STAP2 OAZ3 PABPN1 RPL13 AFDN ICAM3 LTBR KIF23 SLC1A4 SCG5 COPS7A PTOV1 FYCO1 TRIM11 ARF1 FOSL1 GLRB PPP2R5C APC ACTR1A SEMA4D ZNF337 MRPL48 EID2B MED17 PNMA1 RAB8A HMGN1 TFRC ZNG1F PSMB4 SRSF2 ZNF701 ETV5 NFATC1 ZNF350 QRSL1 PRR3 MTMR10 KRABD3 BAHCC1 D2HGDH RALGAPB ALG2 COX8A AGAP3 RIOX2 VIPAS39 AP4B1 SHISA3 ACAP2 ZFP36L1 CMTM4 WDTC1 GATAD1 VGLL4 ARHGEF6 PTPN1 RIBC2 ACOT13 ZNF696 COPS3 CSNK1G1 SPATA2L
Column: 42003_2024_6230_MOESM5_ESM.pdf-82-SYNGAP1

Genes (72): TWF1 COBLL1 NECAB3 REV3L CAVIN3 FAHD2A SUPT6H EMP3 TMEM64 NDUFA8 EDNRB FAM3C PIK3CB RNF38 SYCE1L THAP12 DIAPH3 PTGER4 DNAAF11 IKBIP BRIP1 TNRC6A ZCRB1 DUSP11 GLIS3 PAK1 MTDH ICOSLG FADD ZNF611 PPP1CC TMEM186 IFT52 BIRC2 METAP1 RPL37 RABL6 FZR1 LSS HSPA8 TCTN3 BLCAP KPNA6 UTP15 COL6A2 CS CRIPT KAT6A TMTC4 HOXC9 GAPDH ERO1B CDC42BPB MAP4 FANCC BMX PLPPR2 MPP1 TSPAN15 SREBF2 RPL3 PRR5L DRC9 TCTA USO1 ATP1A1 MRPL52 NDUFA10 ARFGEF2 KDM4C UBXN4 GPT2
Column: 42003_2024_6230_MOESM5_ESM.pdf-83-ENSG00000070961; 42003_2024_6230_MOESM5_ESM.pdf-83-ATP2B1

Genes (70): OSBPL5 ABRACL EZH2 FAM8A1 ANAPC10 MAN1A2 DENND4C GYS1 MAP1A FMR1 NOL3 MCFD2 NCKAP5L ALG11 VBP1 UQCR10 RTF2 SZRD1 KATNAL1 TMA7 PARG CHEK2 CCDC18 UBXN6 ACAA1 EMCN H4C5 SLC39A13 TIMM50 KIAA1958 MLH3 UBR7 UTP14C COMMD6 ZNF394 PPP2R3C PRCP DAPK3 QSER1 KIZ GTF2H5 MRPL23 SLF1 IQCB1 STAG2 SLC25A44 SORBS2 TCAIM GBX2 ZNF382 TLK2 CFAP298 KMT5C NR2C1 MCRIP1 MRPL2 CD63 BARD1 MSH2 CACYBP XTBD1 COQ4 PHF21A PGAP6 ZNF487 UNC93B1 MYBL1 ARRB1 ZNF253 TOMM34
Column: 42003_2024_6230_MOESM5_ESM.pdf-84-ENSG00000184384; 42003_2024_6230_MOESM5_ESM.pdf-84-MAML2

Genes (72): MFAP2 ABI1 SPTY2D1 GNAS NAA40 CERS2 RPS15A AP4M1 HACD3 HIRIP3 SRSF6 GTF3C1 PRMT9 MAGI2 SAMD12 CCPG1 RPLP2 HSPA13 TNFSF18 SLC41A3 SMC6 JPT1 INTS12 GTF2B PHF20 MRPL28 PIGW DDX56 ZNF33A VEGFB TSC22D2 POLH TCIRG1 CEP68 TBC1D2B TBL1XR1 TMEM183A RSU1 USP53 TPGS1 SPAG9 HNRNPA2B1 MRPL9 ELP4 RNF214 MTCH1 METTL17 BRF2 TNFRSF10D NFIB ZBED8 ZNF555 SEPTIN9 TERF2 PUM1 ZNF227 SRCAP SART3 SCAF4 RPL29 OPA3 KDELR2 GALC MAML1 TIA1 NFIC KIAA1614 TRMT13 OARD1 ZNF226 ACVR2B ZNF518B
Column: 42003_2024_6230_MOESM5_ESM.pdf-85-ENSG00000141873; 42003_2024_6230_MOESM5_ESM.pdf-85-SLC39A3

Genes (74): RALA CYB5R5 HPF1 GOLM2 SORBS3 VTA1 ZBTB33 MANBAL ZNHIT6 MTMR6 PARP6 OXSM ZDHHC8 ARL2BP LYSMD2 FEM1C C12orf75 CDK2AP1 ABHD3 CAMKK2 MMD ACTL6A TRAPPC6B KIFAP3 IARS2 NBAS FRS3 ZNF527 RPL6 RPS6KC1 CLASP1 ATF7IP2 RBM43 ABCB8 ATP5ME EZR MYEF2 TASOR MAPRE3 SKA3 DHX16 YPEL3 DCLRE1B SCAMP2 OAT DHX9 GLMN CEP83 AASDHPPT YIPF6 CHN2 ATXN1 PPA2 SMIM8 PLAG1 ZBTB24 ZBED1 SAE1 PLEKHG2 EPB41 FKBP10 ARL5B LRRC45 ENTPD4 FBXO38 BRWD3 ENTPD6 AK5 RPL37A ZNF625 PATL1 PSMD7 DORIP1 PDGFD
Column: 42003_2024_6230_MOESM5_ESM.pdf-86-ENSG00000147509

Genes (75): C12orf75 ZNF625 ZNF527 HPF1 TRAPPC6B ZDHHC8 FKBP10 RPL37A OAT DCLRE1B AASDHPPT MAPRE3 ZBTB24 NBAS RPS6KC1 ACTL6A SCAMP2 PLAG1 TASOR CDK2AP1 CAMKK2 SMIM8 LRRC45 CEP83 ZNHIT6 PATL1 PARP6 FBXO38 DHX9 PLEKHG2 ARL5B BRWD3 CLASP1 ZBTB33 CYB5R5 LYSMD2 MTMR6 RPL6 DHX16 IARS2 MMD ZBED1 ARL2BP ENTPD6 YPEL3 SKA3 FRS3 MANBAL RBM43 GOLM2 KIFAP3 VTA1 DORIP1 CHN2 ATXN1 GLMN MYEF2 AK5 SORBS3 ATP5ME OXSM PSMD7 ABCB8 ATF7IP2 PDGFD PAIP2 YIPF6 ENTPD4 PPA2 RALA FEM1C EZR SAE1 EPB41 ABHD3
Column: 42003_2024_6230_MOESM5_ESM.pdf-86-RGS20

Genes (73): C1orf50 STAT5B GPKOW MAST2 PNISR TAX1BP1 MYO19 PRR14L KIAA1143 ST3GAL4 ZNF586 NPDC1 EPB41L4A KIF13A IQGAP3 GAS2L1 CASKIN2 ICA1 EIF4G3 OGFR PTMS ANKRD18B MARF1 RAB3B LY6E CEP128 RNF168 EEF2KMT TMEM33 HAPSTR1 ZBTB47 ADPGK KAT7 FERRY3 MED14 ZNF317 RC3H2 CRYZL1 COL12A1 NOS3 MRPL49 CCS FOSL2 CMTR1 BAIAP2 CARD8 UBR5 RALGPS2 PDZD11 GOLGA3 MEPCE MICAL2 SPATA2 KDM2B WDR11 CEP78 EXOSC4 STEAP1B TANGO2 MLLT11 MINK1 NUP155 PSMB7 KPNB1 RTN3 PURB CGAS TMEM243 BOLA1 PAFAH2 TSLIG3C NCOA3 DNAAF2
Column: 42003_2024_6230_MOESM5_ESM.pdf-87-ENSG00000160408; 42003_2024_6230_MOESM5_ESM.pdf-87-ST6GALNAC6

Genes (77): SMAP2 TBCC BLOC1S2 PKIG ELMOD3 PRDM4 CRIM1 DECR1 MLEC GIMAP1 BABAM1 ZDHHC17 COX7A2 SLC38A10 TXNL1 LRRC49 SNAPC1 ACADM EIF2AK2 ATG4C ZNF584 VPS4B POGLUT1 SLC25A33 YBEY CCL2 TMEM203 WDPCP RAC1 GPAA1 CTU1 SLC35D2 ZNF426 STXBP3 C8orf48 PPM1G PSENEN BCOR INTS11 ZFYVE9 UTP11 MPDZ GTSE1 NFKBIZ MAP1LC3A IRF1 FDX1 FAM117B PARD3 ATXN10 DOCK1 C6orf141 REEP3 PLEKHJ1 WDCP PINX1 AURKAIP1 RNF149 MECP2 SNUPN LGMN ALDOA TUBG1 SNU13 UBA2 PRPF8 AIG1 FBXO44 PWWP2B MACROH2A1 C2CD2L TBC1D19 CHCHD6 ERGIC1 DGLUCY ZNF189 KSR1
Column: 42003_2024_6230_MOESM5_ESM.pdf-88-ENSG00000196923; 42003_2024_6230_MOESM5_ESM.pdf-88-PDLIM7

Genes (15): PIK3CG RAB40C CXorf38 CYSTM1 F2R CDC40 CYTH1 PJA1 MIF ATP6V0E1 NENF MTNAP1 RAB28 ECHDC1 TEAD4
Column: 42003_2024_6230_MOESM5_ESM.pdf-89-ENSG00000162972; 42003_2024_6230_MOESM5_ESM.pdf-89-C2orf47

Paper: PMC11076560 (part 3 of 3)
